Paper: PMC8520014
Gene lists read by software from the paper's tables and supplementary files (Rummagene). Names were converted to human gene symbols, whatever the organism studied; row order is not kept.

Column: 41598_2021_99754_MOESM1_ESM.docx-1-Target; 41598_2021_99754_MOESM1_ESM.docx-2-Target
Caption: (4-CN), and Drycoat assay stabilizer were purchased from commercial vendors as listed in Table **S1**  Supplementary Information 1
Genes (11): CCL2, CCL3, CCL4, CCL8, CXCL10, IL10, IL15, IL17A, IL2, IL6, TNF

Column: 41598_2021_99754_MOESM1_ESM.docx-3-Target
Caption: (4-CN), and Drycoat assay stabilizer were purchased from commercial vendors as listed in Table **S1**  Supplementary Information 1
Genes (6): CCL2, CCL3, CCL8, CXCL10, IL2, IL6

Column: 41598_2021_99754_MOESM1_ESM.docx-4-Target
Caption: (4-CN), and Drycoat assay stabilizer were purchased from commercial vendors as listed in Table **S1**  Supplementary Information 1
Genes (7): CCL3, CCL8, CXCL10, IL15, IL17A, IL2, IL6
